Paper: PMC11711495 (part 4 of 8)
Source: Rummagene, which extracts columns of genes from supplementary tables. Genes are given as human symbols even where the study used another organism, and not in the table's order.

Column: 41467_2024_54715_MOESM5_ESM.xlsx-L5_Moderate_vs_NA-Gene_name
Genes (1530): ICA1, ENPP2, CDC16, PIANP, ADGRV1, DENND6B, CRELD1, PFDN1, SRSF8, DOCK4, HTT, KCNS1, DCXR, NDRG2, NAA20, LRRN3, NAP1L5, EXD3, ABR, CABIN1, PCDH9, LMBRD2, TMEM208, CLSTN3, NR2F6, MFSD12, GPHN, POM121C, NAP1L3, RHOT1, ZMIZ2, C6orf62, NAV3, BRINP1, CACNA2D1, PLPPR4, SAMD12, PRKCSH, PCNX2, SLC44A2, PPP1R21, MZT2A, PEX6, SLC30A3, MGAT4C, C1QBP, TIMM8B, DNAJC8, DOHH, SLC44A1, SNX12, GCC2, WASF3, EEF1A1, SDC3, ZDHHC22, CLCN7, MED10, LCMT1, GPC1, GPR162, PDCD6, NOC2L, SLC3A2, SULT1A1, DPY30, CMAS, NAPA, RPS7, ZNF791, PMP2, NRN1, MAP3K13, DPM2, HIGD1A, GABRA2, BSN, FAT3, RNF157, TLN2, NFE2L1, MAP1LC3A, LHFPL4, INPP5A, AKT1, BRAT1, GIPC1, PTPRZ1, EIF4B, FXYD7, SYNPO, CADM3, PLXNA2, CAPZB, RPL24, OLFM2, JAKMIP1, CLK1, PPME1, GLCCI1, MARCKSL1, PI4K2A, SLC7A5, GNAS, MBD5, C9orf78, KIF1A, SRP14, GLT1D1, ACAA1, CKB, SLC14A1, OXA1L, NOSIP, PURA, STOM, GPR75-ASB3, HTR2A, MTPN, EIF5A, RPS27L, ABAT, CHRM3, SCN3B, NDUFA5, OGT, KCNV1, PNPLA6, SLC27A4, NTRK3, CAMK1G, SUMF2, PCYT2, SBF2, BCL7B, RSL1D1, EFHD1, CPNE4, CPLX1, GAK, PLCB1, EIF3L, GAA, IQSEC3, TMEM132A, ECE1, HSPA2, AIFM3, LANCL2, MAPK4, ALCAM, ATP5IF1, SLC43A2, GDI1, LYNX1, STXBP5L, NR2F1, TSC22D3, CCDC12, ATP5MF, BSCL2, EIF4G1, BRD3OS, SF3B2, PLEKHO1, CIPC, HDAC4, PPP2R2B, RNF130, PPM1G, ATG7, GPR155, TUBB2B, TUBB3, CYRIA, TRAPPC1, TERF2, PKNOX2, GSTA4, DHFR, CAMK1, SKIC2, OSBPL1A, DUSP8, SIVA1, FAF1, LRFN5, PPM1L, SPRN, YWHAQ, GABRB1, FKBP2, VMA22, SYBU, ACSS1, SDC4, MEF2D, TMED9, OPA1, NGEF, TIMP2, UPK3BL1, BMPR2, RBIS, PLEKHM2, HSPA1B, CLIC4, NOVA2, AJM1, LMTK2, BAG1, SCAF1, TRIM9, SURF2, TCEAL5, MT-ND4, NBAS, TIMM17A, DNAL1, RAB3C, EGFL7, GFAP, NAE1, UBFD1, CIRBP, GUK1, NUAK1, P4HB, AP2M1, NIPAL2, SLC4A4, DGKB, FBXL19, CINP, PPP2CB, TNFSF12, OSBPL6, TXN, ATP6V1G1, TECPR1, MAGI2, NAT14, PRR13, CNIH2, APOE, SERF2, NUCB1, MARK4, SLC25A4, GBF1, ORAI2, GFRA2, HERC4, ACVR1B, SVOP, FOXP2, MRPS18C, AUP1, LIN7A, RPS10-NUDT3, EHMT2, CDH8, SGTA, JPH3, SLC12A2, CSMD1, TACC1, R3HDM1, POR, MRAS, UBE2V1, UBE3C, TMA7, SPOCK1, ST6GAL1, PSMD14, EMC4, COP1, TBK1, CYTH2, ARL16, MNT, FADS1, RAP1GAP, MARK2, MYRF, SLC38A1, GOLGB1, SNRNP200, BEX2, FAM162A, RPL39, NEUROD6, DPP10, NRSN2, TSPYL2, CRTC1, PMP22, CLASP1, PRPF31, LRRK1, ARL2BP, NME1, ADAM15, PJA2, ADAM11, CRLF3, SRRM3, SOX8, UBLCP1, LRSAM1, PLK2, MAN2C1, ZBTB18, SMIM10L2B, ERBIN, NALCN, TOX, CHD2, SCG2, CNTN5, PTN, NUMA1, ECH1, CHL1, PRELID1, PPP1R1B, PTK2, CLOCK, SEMA3B, TMEM70, CNTNAP5, GAD1, RGS7, ANKS1B, DMWD, TMEM230, BANF1, TBCA, DBI, GRIN2B, TOMM34, INTS10, RPL29, PPP1CC, TMED4, TMCO1, BTBD9, FAM81A, HPRT1, PLP1, PLEKHB2, RORB, DDX41, SLC38A2, ATP5PD, KCNC1, PRDX6, HDAC5, HOOK3, NUMB, CPNE6, HSD17B12, HSPBP1, RPS18, GPS1, ADGRG1, CHMP2A, ZCCHC17, CAMK1D, AZIN1, FOXO3, SLC39A11, PIP4K2B, MIEN1, REPS1, SLCO5A1, CARM1, DSCAM, EIF4G3, MFGE8, CNPY2, ACTR3B, PNPO, TRAPPC4, RPS2, TPCN1, SESTD1, TBC1D9B, PCDH11Y, HOMER1, STRN4, MSANTD3-TMEFF1, MID1IP1, C1orf115, LUC7L, NF1, TRAP1, PTTG1IP, ELAVL3, TGFBR3L, FAM199X, SLC4A10, PRDM2, OBSL1, NDUFAF3, MROH1, TAFA1, SNTG1, ABCC8, TUBG2, CAMKK2, NBL1, MEAF6, MT-ND6, ADGRL1, FSTL4, CSTPP1, RNF187, BECN1, SORBS3, NPAS2, MAFG, FOXRED1, TOMM40, PDPK1, DRAP1, NEFH, NAA10, ENHO, VPS35L, CACNG7, SNX5, TSC22D4, INF2, TESK1, KANSL1, METTL26, AFF4, SHANK2, RTF1, CAMTA1, ICA1L, EPN1, HBA1, SLC6A7, TTYH1, TAF10, SLC1A3, TRIM39-RPP21, SRM, MAP4K2, MRPL55, BRF1, TAMALIN, PRKCI, MOCS2, NREP, ATP1B2, DAG1, BTBD8, ACOT7, SDF4, ZC3H13, APLP1, TMEM94, PNKD, MOBP, LDB2, ZNF91, DNAJB1, SIPA1L1, CRMP1, DCC, ARF5, OLFM3, AAMP, HAGHL, GTF3C1, SPCS3, MAOB, MAPK6, SFXN5, UQCRFS1, CACNG3, TMEM150C, IPCEF1, TPM4, RNF7, TELO2, RFNG, NISCH, DNAJC7, PAK5, HSPE1, MAP1S, CKAP5, BCAS3, FXYD1, CNDP2, TESPA1, KCNQ3, DARS1, MIB2, PPFIA4, CTSD, GDI2, TIMP3, TAOK1, AGRN, QKI, CCDC124, BRAF, RTL8C, KLF13, NIPSNAP2, CHRD, AEBP2, LIMK1, HFM1, CCDC88A, COXFA4, RNF24, FAU, HRH3, TMEM222, ACOX1, NRG3, MSH2, IDH3A, EFNA3, CLIP3, C12orf76, KBTBD11, RBFOX3, RUNDC1, PI4KA, KCNH3, NCSTN, PHKB, APBA1, NME3, SPPL3, SLC48A1, PKD1, FAM241B, CALM3, ASPHD1, ALDH6A1, SLC20A2, HHATL, HDAC11, RFTN1, RALGAPA1, MYEF2, KCNIP2, UBE2E3, TMBIM1, FOXK1, ATP2B2, TMSB4X, SSR4, PCDHGA1, PPP2CA, TUB, COPB1, DNLZ, ZC3H14, PRXL2B, HM13, BBOF1, RPAIN, GALNT9, RHPN1, PRSS3, FBXO44, MAP3K5, SH3GL1, SORL1, LRRC8A, TBC1D9, SEC14L5, PFKP, OST4, UNC5D, PNPLA8, ADK, PLCD3, FBXO3, CSRP1, HADHB, TMEM9, DDB1, HMGB1, TPST1, ERMN, MGAT5B, CC2D1A, BOD1L1, FUS, GNAZ, SLC66A2, ACTN4, HSPA8, NDUFA3, PAM16, ARF1, SLC25A28, CHCHD10, PCP4, PACSIN1, RASAL2, PTDSS2, ATL1, FYN, MED24, SV2A, ALDH5A1, PSMD10, SGTB, DCLK2, ITPKA, DPY19L1, MTCL2, PGRMC1, CKAP4, FARP1, PSMG3, PPHLN1, GNPDA1, FXR2, PAK3, ATP8A2, PRKCE, NPTX1, ATF4, VIM, SH3GLB2, THOC7, YPEL3, EHD3, MAST1, UBE2N, STX1A, HSPA13, XKR4, PSME3, SAFB2, HSPA1A, DHX9, SF1, SPOCK2, SHOC2, OXLD1, RAB40C, WDR33, COX7A1, ARF3, CETN2, FDFT1, FTL, NHP2, TPP1, ATXN2, ESYT2, SCG3, RBFOX2, SRSF2, PRKCA, FDX2, AP3D1, FRMD4A, ISG15, EXTL1, CEND1, SUGP2, KCNB1, KALRN, MICU1, HLF, PDCD7, PNMA3, SUB1, AGPAT1, ENTPD6, ACIN1, CDIP1, IMMP2L, STAT1, KHDRBS2, MICAL2, TMBIM6, VAMP1, TTBK1, CNDP1, FTO, SLC25A11, CDC42EP4, SLC35D4, ALDH2, TM7SF2, CHMP1B, CNOT7, SPATS2L, SHISAL1, SNCG, RPA1, ADCY2, ZFAND5, ZNF609, PAXX, MED29, TBCB, SYT12, CDIPT, SLC39A10, PTK2B, CDK14, PTGR1, SEMA6B, TMEM50B, JOSD1, SLC2A1, HARS1, SLC20A1, HRAS, TSHZ3, GABRA5, REPS2, KLHDC10, CD83, CSTB, SSTR2, SLC1A4, JPH4, RFK, CA10, SPTB, RPL10, PPP1R2, EPHX1, PBXIP1, BBS2, SNTA1, GRK2, ACTG1, MAF1, KIAA0319L, RIMS1, RPS5, NOL4, PHYHIP, DTX3, PCDH19, C22orf39, KDM5C, ITSN1, RPL14, EHBP1, GFOD1, GJB6, AHCYL1, MPHOSPH8, CAP2, DPM3, PITPNC1, FAM120B, NDUFA10, ID2, DYNLT3, ANAPC13, AP1B1, TCEAL2, PPFIA2, NECTIN1, LAPTM4A, NCDN, SCN2B, HNRNPDL, S100B, THRB, ADGRB2, MAST3, UBTF, TNNT2, PTPN5, DIRAS1, EDF1, VSNL1, RABGAP1, RGS4, IDH2, FAAH, RPS16, WBP2, SYTL2, ATP6V0E2, GAP43, LIN7B, NOVA1, CHSY3, MADD, NDUFAB1, BEX1, SLC41A3, SENP2, ZBED11, CACNG8, CD81, RPL7, TPD52, PPP1R12A, TOM1, MED4, PLXND1, RPL10A, LANCL1, VARS1, NTRK2, CBFA2T2, PNMA8B, CALM2, RAB5A, POLR2L, G3BP2, RTL8A, POLDIP2, GAS7, MTOR, SLC9A1, AKAP8L, TAGLN3, ARRB2, HTRA1, PIN4, RPS27, PTGDS, CDK5R1, RPL6, PIGQ, HEPN1, EIF4A2, C18orf32, OGFR, ELK1, DDA1, TIAM1, NPDC1, PTPRG, HBA2, ADRM1, LZTS1, ATP6V1B2, PALM, FAM131A, ATP5F1E, CSMD3, ARB2A, NKAIN2, CSRNP3, SNRNP25, B4GALT6, NOXA1, CXCL14, PCBP1, KIF21B, SPAG7, CHD6, ATP6V1F, WIPF3, EPS15, CKMT1B, PSMB2, SV2B, HSP90B1, DHCR24, PANX2, PRXL2A, DOC2A, SLC1A2, EIF2AK4, UBXN1, RUNDC3B, POLR2K, CLDN11, ADD1, TMEM127, WASL, APC2, REX1BD, RNF149, MAPRE3, DDIT4, ADIRF, GABRA3, RNMT, LRRFIP1, DGUOK, PLPP3, PSMD13, ENOPH1, LRP1, LPCAT4, DNAJC18, BCL2L2-PABPN1, CWC15, PRKAR1B, ZC3H15, VPS9D1, HNRNPH2, SLC8A2, KATNAL1, ALDH9A1, YWHAE, FGFR3, HID1, SCD, GPC5, DEPP1, ADCY1, CACNB4, SEC61B, EP400, HLA-A, PHF14, UBAP2L, NSG2, TMEM132D, SLC27A1, ABHD12, CTIF, MOB2, GNPTG, HS6ST3, FBXL3, PMPCA, NAB2, CHMP5, OLFM1, MAL2, IVD, FASTK, CIAO2B, RPL7L1, PSMC2, ANXA11, TMEM192, FAM219A, SREBF2, TMEM50A, RPS29, FADS3, PPP2R1A, TAF1D, RASGRF1, IAH1, CPNE5, LINGO1, COPE, MAP4, BNIP3, TRPM3, PAQR6, DDAH1, GLG1, SLC25A39, VPS53, BSG, RPH3A, SF3B6, QDPR, HGS, ARPP21, IFITM2, ORMDL3, VOPP1, WLS, HPCA, ZFAND3, AGBL4, RPL41, GABRB2, ADAP1, ACTR1A, DDX42, BABAM2, DBP, PLEKHA5, STAT6, TCEA2, HMGCR, SEZ6L2, EML6, CAMK4, GSN, TSPYL4, HECW2, DDX18, FGF13, KIAA0319, SCRG1, CTSA, SEC31A, YJEFN3, GLUD1, ZFYVE21, ARNT2, TOM1L2, CCNI, ITGB4, PPDPF, MT-CO3, CPNE1, LINGO2, RPL18, FMN2, ADGRB3, ZDHHC8, SEZ6L, GLS2, CHP1, R3HDM2, SPAG9, UBE2B, FOXP1, CHURC1, ACAP3, SBDS, SRCIN1, GPX3, ZNF483, GSTM3, PMM1, CADM4, CLCN6, SLC25A22, MRPS26, CEBPZOS, AARSD1, TAX1BP1, VPS11, SCOC, E4F1, ATP5MC2, PDAP1, AQP1, PTP4A1, FAM20C, NAA38, LRRC8B, FAM193A, ABI1, INSYN1, NCOA7, CAPNS1, TRIM8, RANBP1, ENSA, BAIAP3, ANGPTL4, SNRPF, GDF1, AVL9, KHSRP, METRN, GRM7, PSMB6, F3, OGDH, NIPSNAP1, PCSK1, TUBA1B, UBA1, FLYWCH1, YWHAH, UPF1, NCALD, DGLUCY, MAPK11, LSM14B, PPP1R37, COL5A3, ERC1, YIPF3, ELAPOR1, CORO6, ADGRA1, GAMT, HLA-E, ICAM5, TRIM28, ATP2C1, FAIM2, ACADVL, PLPPR2, CRY2, SUGP1, NLGN2, LRRTM4, GARNL3, FGF12, TF, NLRP1, CACNA1A, CDK5R2, AKAP11, PIK3C2A, STMN3, PODXL2, IFT43, SPATS2, PRDX1, ZFPM2, UBE2J2, RCC1L, EZR, DYNC1LI1, N4BP2L1, SLC9A6, TXN2, COL26A1, JADE2, IGFBP7, NFIC, ELAVL4, POU2F1, ASAP1, PKIA, TSHZ2, GNB5, LAMP2, CTNNA2, TIPRL, ALDH1L1, KAZN, DDX51, YME1L1, RHOBTB2, DNAL4, MRPL53, CMSS1, WIPF2, H2AZ2, LY6E, SRRM4, FOXJ3, U2AF2, RBM14-RBM4, NTM, HIPK2, RPS3, CTXN1, SORBS1, RAB24, RFX3, LMTK3, RIC8A, CDC42BPB, C19orf53, VEZT, EIF1AX, ENAH, POLR2A, SAMD4B, PSMA3, MLC1, CPSF1, CASKIN2, NEURL1, TEF, REXO1, TPGS2, SERPINE2, CCT7, AP3B2, NPTXR, RPS19, COX5A, HIPK1, C2CD2L, LAMTOR1, USP22, TRAPPC9, TP53BP1, NRDC, RBFOX1, ARPC3, MT-CYB, CYBC1, MGST3, CHKA, PPIG, B4GALNT1, CLPTM1, MAST4, KIRREL3, BEX5, TM9SF4, SMS, FLOT2, SLC6A17, KCNH1, ACOT8, ARL3, SKAP2, FNDC4, DNAJC5, TUBA1A, ACYP2, ATP6V1A, PON2, TAOK2, RAPGEF3, ZFYVE27, ATMIN, SOX9, BCL11A, CNTNAP2, FER, SPIN1, CDH12, WDPCP, CCP110, HDAC9, KAT8, DAB1, PTPRF, TNRC6B, EIF3I, RCN2, FAM107A, LRRC4C, HOPX, LRRC7, RXRA, PPP3CA, PNMA6A, CUX1, USP11, SAMD8, COL6A1, SCAF11, SYNE1, STAU1, CAPZA1, SCRN1, FAM216A, TCF4, AOPEP, CERK, CRLF1, SEC14L2, MMP17, PCSK1N, RUSC2, CACUL1, SPOCK3, RNF44, VGF, GABRG3, EXOC6, MIDN, BMI1, ANTKMT, KCNJ10, GPR37L1, TSG101, DGCR2, RHOBTB3, TCF20, SELENOK, CHGA, IGF2R, KCTD1, NELFA, EIF3D, DPP6, SHISA4, ALDH7A1, TERF2IP, ITPK1, MT1F, NDUFC2-KCTD14, DNAAF9, TPD52L2, ZNRF3, SLC25A44, ITM2C, FBXO41, NPAS3, PTPA, DCTD, IFITM3, TENM2, MOAP1, UNC13A, ELOF1, TECPR2, GUCY1B1, DUT, MRPS34, SPP1, UBR2, IRS2, CSNK1D, PDE10A, SYT5, MGAT3, ARFGAP1, OPRM1, FAM89B, MRPL41, HAGH, VXN, CACNB1, DBNL, MVD, LRRTM3, GLUL, PFDN2, UGP2, PBRM1, RNF208, PEF1, B4GAT1, SNX32, TXNIP, SOX5, SKP1, SCN1B, CYB5R3, ASPH, CST3, ZNF593, RGS12, UBE2H, MICAL1, LRFN4, POLR2J, AMZ2, BORCS8, RGCC, TTYH3, NFKBIA, EGLN1, IFT122, SGIP1, DAD1, LYRM2, SART1, TMEM141, WASF2, PTCD3, RELL2, CD200, SNRPD3, NALF1, TMEM245, RTN4R, CLSTN1, CTDNEP1, TNIK, CDC34, CHN1, NUMBL, MTX2, GABRG1, RC3H2, MAPK9, DESI1, SHC2, PRICKLE1, ERI3, B4GALT5, MDGA2, SMIM10L2A, STOML1, RPL30, PRH1, LDOC1, GALNT11, SDCCAG8, HIGD2A, FBXL2, ARL4C, ETNPPL, CELF2, NPM2, MGST1, ATP2B3, SDCBP, AHNAK, SYNDIG1, RPS14, LETM1, FAM13B, XIAP, FSCN1, PELP1, TOLLIP, RGS11, CCSER1, RING1, BTBD6, RAB11A, PCBP4, IMPA1, DTNA, GPT2, RPL21, PAK1, HCFC1R1, EXT1, ATN1, LGALS1, CMC2, MAZ, STARD3, TRMT112, FUT8, VGLL4, CDH22, ARPP19, CAMTA2, PPP1R16B, ARPC4, SFSWAP, LRPAP1, HPCAL1, H3-3B, HDGFL2, SCAI, SPRYD7, TMED8, BRINP2, RAB2A, CDC123, ENY2, ARHGDIA, RALY, POLR2E, TLE4, WDR82, MEIS3, STX1B, GALNT17, MATK, PRKCG, SMIM13, N4BP2L2, TPPP3, ATP6V1G2, CABP1, SDHC, CRIP2, SHISA5, CD74, PDIA2, NPRL3, RHBDL1, NAA60, SNCB, PLXNA1, LDHA, FBXW7, AGT, MPG, L1CAM, CHRM1, HMG20A, PDZD2, AP3S1, DTNB, AGAP2, MEA1, EFR3B, CREBL2, ADGRB1, GTF2H5, RPS6KC1, NSD2, DCTN5, CABLES1, EGR1, MICALL2, CCDC92, IQCK, RPL18A, NRXN3, C11orf58, RASGRP2, TSPAN14, VTA1, ST6GALNAC5, ALDOC, LGALS8, S100A13, BTRC, NRIP1, TMEM63B, MRPS21, EIF4EBP2, JMJD1C, SBNO1, SELENOP, KIAA1191, BRWD1, RER1, DCTN2, CHCHD2, EIF4H, SH2B1, BTBD2, LRRC41, ABLIM1, DNAJC19, SORCS1, GRIN2A, UNC79, ZMYM3, ATP1A3, RHEB, HBB, PSMF1, TSR2, PRRT2, CSNK1E, SPAG16, R3HDM4, CARMIL2

Column: 41467_2024_54715_MOESM5_ESM.xlsx-L6_Moderate_vs_NA-Gene_name
Genes (1419): SLC27A4, PHGDH, CLPTM1, U2AF2, SLC6A7, LMTK2, NCSTN, BEX2, FAF1, RAB31, SH3D19, NALF1, GPHN, RPL7L1, TAF1D, RIC8A, ABLIM1, SAFB, KCNMB4, NAV2, PTPA, TMBIM6, SPOCK3, CKMT1B, GABRG3, TTYH3, CTSA, WSB2, COP1, S100B, QDPR, PTN, AIF1L, HPCA, TOLLIP, PNPLA6, IGFBP7, BAZ2B, HNRNPDL, KCNIP2, SRSF2, EIF4EBP2, CARMIL2, VOPP1, NUAK1, NSG1, DGCR2, SLCO5A1, INF2, LRRTM4, N4BP2L1, BRF1, TMEM245, CASKIN2, CACNG8, HTT, SORCS1, SLC38A10, GOLGA3, HSPA8, HNRNPH2, KCNJ10, FYN, PPP1R14C, ITSN2, FARP1, CTDNEP1, ADGRL2, CRTC1, ACOT7, MRAS, GPR162, ZC3H13, SEMA6B, CHMP5, LMBRD1, CDC34, ACTR1A, PDE4B, INKA2, TCEAL5, ATN1, CSTB, ENY2, CHKA, KLHDC10, MED24, APC2, ELOF1, CAMTA1, TMEM222, SREBF2, PRKCE, DDX41, DNAJC8, ATP6V1A, SSTR2, MT-ND4, ERC2, AIFM3, FKBP2, MOG, NRXN3, CCDC88A, RPL18, DMD, DHCR24, CHRD, CNTN5, ACAP2, RBFOX1, UNC5D, DAAM1, NFE2L1, PACSIN2, RAB40C, HDAC4, NME3, ZNF91, PTP4A1, MAP3K13, FGF1, HDAC11, KIRREL3, MT1M, TSPYL4, ICAM5, ADAP1, PINK1, RGCC, FBXL2, CST3, NUMA1, NTRK3, PODXL2, PCDHGA1, PLEKHA5, ATP6V0B, CSRNP3, ARPP19, ARPC3, KCNH1, MID1IP1, TTC3, MAF1, UBAP2L, EIF5B, CANX, RFX3, AOPEP, PRKCA, RABAC1, TUB, SLC39A11, GTF3C1, PSMB2, RETREG2, ATP5F1E, SLC44A1, BBOF1, NT5C2, EGLN2, MLLT10, KIF3C, MAP3K5, ELK1, DCXR, NRN1, SCG3, CBFA2T2, S100A13, TPCN1, PTGR1, NAA10, TCF20, C1orf198, EGFL7, LDB2, NR2F6, AEBP1, DNAJC18, MRPL33, DNAJA1, MBP, SLC25A22, FUT8, MYO9B, ADGRL1, NAV1, KALRN, DCTN2, NPTXR, SKP1, PLPPR2, PIANP, AKR1B1, TCF4, AHCYL1, NAT14, XYLT1, HIPK1, YJEFN3, IDH2, DAG1, DTNA, BTBD8, GPC5, F3, ADGRV1, RPS2, FRMD4B, LDOC1, DARS1, MAN2C1, COTL1, MAST3, RNF149, GSTA4, PIGQ, STARD3, DDX39B, PSMF1, ACSS1, TPD52L2, LRRC8B, TAGLN3, EIF3L, DNAL1, BMPR2, TMEM167B, ERBIN, CHN1, DOCK4, PALM, ELAVL3, PSMB6, PCYT2, SYBU, PRR13, TBCA, SNRPD3, EXTL1, TUBG2, VPS9D1, TSG101, PCDH9, CHLSN, BRAF, USP22, PPP1R12A, KLC2, CACNB1, SAFB2, GATB, FMN2, EGR1, ESYT2, HNRNPA1, LETM1, STK25, EML6, REPS2, PPP2R1A, MED29, NRIP1, POLR2E, C6orf89, GARNL3, XPO6, MED10, ANP32A, HMG20A, RTL8C, RPL35, GDF1, FHIT, MARCKSL1, NUCB1, NDUFB11, MGAT4C, SEC61A1, SF1, BOD1L1, RPS3, ZMIZ2, SPARC, RGS11, KHSRP, ADCY2, NRG3, CPLX1, SLC1A3, CSNK1E, MAST4, HSPD1, S100A6, DDX51, CARM1, EXTL3, JOSD1, UBE3C, WDR82, ECE1, SLC38A2, MACF1, GPC1, PAXX, TJP1, RASGRF1, GALNT16, BBS2, GAD1, SMS, ALDH7A1, RALGAPA1, MOB2, PNMA6A, TF, UBR5, WASF2, PPHLN1, TMA7, RBFOX2, ADD3, SORBS1, NFIA, ZBTB35, NTRK2, PCBP4, PPP3CA, ZMYM3, KAT8, SRP14, CA10, RGS4, PPP2R2B, ANGPTL4, LANCL1, DAAM2, SHISA5, HFM1, FAU, CCNI, FTO, KANSL1, NECTIN1, HEPN1, SOX5, FOXP1, SIK3, RPS6KA2, TMEM132D, SBF2, FXYD1, EHD3, MYO10, NDUFAB1, HDAC5, RPL18A, GTF2H5, SOX9, CLCN7, RALY, SYT5, TMEM127, CCDC92, NIPSNAP1, EPN1, CD200, MOBP, APLP1, AAMP, SLC66A2, IRS2, FER, HGS, PHLDB1, MAP1LC3A, NAPA, ORMDL3, FADS1, FAM120B, SLC20A1, MAGI2, CCT4, TRPM3, CEBPB, TTYH1, RHOC, HDGFL2, TECPR2, MRPS21, NRSN2, ARB2A, SNX5, LAMP2, PNPLA8, PHACTR3, DGKB, MEIS3, SNX32, NOP56, WASL, TAOK1, SPRN, GIPC1, CD81, RPL6, HLA-A, TRMT112, EHMT2, NOVA2, DDIT4, SUB1, TACC1, AUP1, DPP6, TRAPPC12, CYRIA, SLC8A2, BORCS8, ARHGAP1, KCNC1, ABR, SBDS, DICER1, TP53BP1, SRRM4, MDGA2, LIMK1, TPST1, MCRIP1, OSBPL6, DCTN5, SKAP2, EXT1, VPS35L, PAK1, AHCYL2, PPFIA2, SH3GLB2, TOMM40, SERF2, UBXN4, TRIM9, TNRC6B, SCD, FAM162A, UQCRC1, GPR155, KHDRBS2, SGIP1, CAPZA1, LMBRD2, ALDH5A1, REXO1, STXBP5L, C9orf78, CERS1, CDKN1C, MLF2, KCNQ5, ANTKMT, AFF4, SRRM3, NLGN4Y, SELENOO, SLC25A46, ATP1B3, ATP1B2, UBE2E3, NDUFA3, DHFR, PLCB1, EZH1, CPNE6, PLP1, EZR, MRPL55, MAPK4, ALCAM, GABRB1, CDIP1, KLF13, DBNL, PRKCG, SYT12, LRP3, HSDL1, SLC1A4, LYRM2, CSTPP1, MYADM, RUNDC1, SHANK2, WIPF2, EIF3D, SPAG9, GNPTG, VPS8, SERPINE2, MYEF2, ATP6V0D1, HSPA5, DESI1, ICA1, AAMDC, DOC2A, CRLF1, MOAP1, SESN1, PJA2, BSG, CHRM3, SDF4, MEAF6, AP3S1, SLC25A28, SYNDIG1, VXN, APBB2, MAP2K4, COPB1, DPY30, CTSD, SSR4, COMT, IFNGR2, FTL, CCDC124, NUMB, ARPC4, NOVA1, R3HDM1, RPL10A, DPM3, WBP2, IST1, RNF19A, ZNF609, BABAM2, DSE, GLG1, GNAI2, PACS1, FOXJ3, B4GALT6, CPNE1, PRDX6, MAZ, PTPRZ1, TM7SF2, TCEA2, BIRC6, ZFYVE21, TAF10, MICAL1, ST6GALNAC5, GPX3, METTL26, ADH5, DSCAM, SLC20A2, PTCD3, SRCIN1, RGS12, FDX2, PPP1R1B, ARNT2, HSPA1B, ATP6AP1, TMEM150C, BTBD9, RPS19, NLRP1, CTTN, RNF187, PHACTR1, SEZ6L, EIF4H, RORB, RUSC2, NUMBL, PLPP3, HM13, TPRG1L, HSPA2, PLS3, SLC3A2, SYNE1, STAT3, NDRG2, TSR2, NSG2, CACNB4, SLC9A6, APBA1, POM121C, HLA-E, WIPF3, METRN, RNF130, MEIS2, CEBPZOS, BOK, GAP43, SEC14L5, CORO2B, ABI1, HID1, QTMAN, PCNX2, MT-ND6, RNFT2, B4GAT1, PPP1R14A, SDCCAG8, GRM7, VGF, CSRP1, P4HB, PAQR4, LSM14B, FBXW7, B4GALT5, NALCN, HADHB, MADD, PAK3, STX1A, MICALL2, RER1, HSPE1, MT-CYB, CRIP2, CAP2, PITPNC1, GNPDA1, MLXIPL, CCT6A, SELENOK, CSK, GNAS, SLC7A5, KAZN, DMWD, HTR2A, GRK2, SGTA, RTL8A, GUCY1B1, MIEN1, ARL16, TMBIM1, DENND6B, COX7A1, APOE, RTN4R, FAM199X, TRIM28, SLC25A29, GTF2A1, NFKBIA, TUBA4A, NGEF, SCAF1, RNF44, VIM, ERH, GBF1, CACNA2D1, MAL2, CSMD3, PDAP1, FGF13, RPH3A, ITM2C, ATP6V1G2, MFSD12, SPRED1, SHC2, IFITM2, MSANTD3-TMEFF1, NF1, RHEB, CNTNAP5, LARP4B, CACNA1A, IMMP2L, VGLL4, CINP, RCC1L, VWA1, PLK2, EFHD1, RPL36AL, MAG, SH3GL1, ENAH, CD63, NPRL3, CAPNS1, RPS26, ACOX1, NDUFAF3, SPP1, OBSL1, P2RX7, MCF2L, ACVR1B, CALR, MTMR10, ZFYVE27, IPCEF1, DPY19L1, NCOR1, NCALD, ANKS1B, HSPA13, SEC31A, UBTF, PDCD7, EPHX1, FAM13B, EIF5A, TMSB4X, CCT7, DNAJB1, GPT2, GALNT11, CNOT7, ARF1, DNAJC7, CPNE4, C11orf58, LRSAM1, EIF4G3, LDLRAD4, TNRC6A, CLIC4, ACTR10, EGLN1, EEF1A1, TBCB, RABGAP1, LMTK3, AQP4, UQCC1, ARHGDIA, DDX42, UQCRFS1, HPRT1, BAIAP3, RPS27L, SDCBP, MORF4L2, ATP1A1, DHX9, GPR75-ASB3, CLASP1, SCRG1, SYNPO, KCNH3, CSNK1D, OGDH, SLC44A2, PPP2CB, HERC4, MARK2, USP11, CNDP2, RPL37, CAMKK2, SLC25A4, ADGRB3, RPL36A, SLC6A17, PPP1R37, DTX3, NAA60, TMED8, CHST1, VPS11, NKAIN2, SFSWAP, RPS27, FRMD4A, HOOK3, ARL4C, ALDOC, QKI, GRIA1, SGK3, ATP1A3, GAA, PPME1, ATP5MC2, LRIG1, NPC2, ACIN1, NCOA7, BCL2L2-PABPN1, HHATL, FASTK, ATP6V1G1, MRPS6, ARL2BP, FGFR3, ELAVL4, MAOB, RCN2, UNC79, MSI2, AGBL4, DGUOK, IGF2R, G3BP2, SLC6A8, SLC39A10, TLN2, ANKHD1, SEMA3B, EXOC6, RAPGEF3, SPOCK2, RNPS1, EIF3I, DNAAF9, WDR83OS, PRRT2, SBNO1, IQCK, VTA1, VAT1, ATP5PD, DDAH1, PTTG1IP, GNA12, CHPF, LYNX1, PPP1R1A, NPAS3, ATP2B2, WDR26, TRIM39-RPP21, ASIC2, RPL30, FAM219A, TNR, TRIM8, PDZD2, SLC27A1, ALDH6A1, ROBO2, CHSY3, VMA22, RAB24, UBR2, CSE1L, SLF2, DDA1, ADGRL3, SYNPR, UBA1, PLEKHB2, LRFN5, FBXO44, NAP1L3, DGKG, SFXN5, TAMALIN, AGPAT1, HPCAL1, FGFR1, R3HDM2, FUS, DAB1, REPS1, MAP4K3, SF3B2, PTGDS, UBE2J2, PLXNA1, GFAP, FXYD7, GAMT, LHFPL4, PPM1G, AP3B2, CSMD1, SPIDR, FSCN1, SLC41A3, FAM131A, RIMS1, CCP110, CKB, MAFG, ZFHX3, STARD10, PAQR6, NHP2, RUNDC3B, CDC42EP4, ENHO, DPM2, NPDC1, ZDHHC8, HLF, FEZ1, MT-ND2, RNF208, ADGRB1, SMIM29, TMEM9, CKMT1A, GNPTAB, SREBF1, HNRNPUL1, SAMD12, MEF2D, TERF2IP, MRPS34, LMO7, ARMH4, NOC2L, CAMK1, ATP6V0E2, ATL1, MGST1, AZIN1, RAB5A, NLGN1, JPH4, KBTBD11, STOM, RPL29, BICRAL, R3HDM4, FLYWCH1, HBA1, TXNIP, TPPP3, CBX1, ENC1, WDR33, MVD, TMED4, MRPS26, SPPL3, ZDHHC22, DUSP8, BSCL2, CYBC1, TP53INP2, MROH1, GSTM3, EDF1, GDI1, LRRTM3, RHOB, PRKCSH, MAP7D2, FBXO33, PPDPF, CWC15, XKR4, DDB1, SYTL2, SV2A, KIAA1191, IDH3A, LAMTOR1, SSH2, PFKP, LRRC4C, TOX, EIF3J, SESTD1, FOXRED1, BICD1, CABIN1, RPL24, ITGB4, SIRPA, RASAL2, SLC25A39, AQP1, TCEAL2, BTRC, KCNIP4, PRKCZ, EIF4B, PHKB, ABCC8, PSMD13, NIPSNAP2, MGST3, LGALS8, FAM20C, MED16, CABLES1, RYR3, HRAS, FAT3, RNF216, SDC4, KMT2A, SNRPF, GFOD1, ICA1L, C1QBP, DPYD, ATP6V1F, JADE2, SIPA1L1, LEPROTL1, UPF1, CLSTN3, CHD6, RFTN1, RAB3C, C18orf32, CADM4, TIMP3, GCC2, ITGA7, MAPRE3, HECW2, RPL23A, TMED9, CCSER1, TPP1, ARFGAP1, CIB1, WASF3, C19orf53, SLC1A2, RC3H2, EHBP1, STRN4, CDH12, TMEM132A, NTM, ERICH3, AVL9, GRID2, PNMA3, CEBPD, NUCKS1, PRXL2B, SRM, SLC30A3, RTN1, SGTB, MAP1S, SMYD3, GALNT17, PHYHIP, SNAP47, SNTA1, ACTG1, ANXA11, ETNPPL, HS6ST3, ATP5IF1, MARK3, INTS10, HSPBP1, H3-3B, POLR2A, ISLR, XIAP, GRIP1, C6orf62, PRICKLE1, NEURL1, AGT, NUPR1, LANCL2, ACTN4, RHPN1, ADIRF, EPDR1, MAST1, RPS16, BCAS3, TM9SF4, TXN, TAOK2, ALDH2, PPFIA4, BRWD1, MT2A, TENM4, SELENOP, PALM2AKAP2, LRRC7, JMJD1C, PTK2, ORAI2, FAAH, RNF24, UBXN1, SUMF2, TMEM192, TOM1L2, PON2, TMOD2, APMAP, CTXN1, SLC38A1, ATP5PO, NDUFA5, SLC14A1, NBAS, MAPK11, TRPC4AP, CAMK1G, PEF1, MRPL41, SRSF8, GLUD1, SNRNP200, PTPRF, HAGH, ZC3H15, CNTNAP2, ST8SIA5, ADGRG1, MARK4, CPNE5, FBXL19, PFDN2, NAV3, PELP1, DCC, PPIG, LSM14A, TSC22D3, KIF1A, HOPX, CNST, TMEM50B, HEXIM1, PPP4R3B, CHRM1, BCL11A, TSR3, PMP22, ASPH, SAMD8, AEBP2, TMCC2, EIF1AX, TMEM94, SCAPER, SAMD4B, RFNG, MAP4, PTK2B, RPS6KC1, CDC42BPB, THRAP3, PSMD10, PCP4, H2AZ1, CLDN5, TRAPPC1, DPP10, ADD1, UBE2H, LARP6, CHD4, SNCG, SLC12A2, NAP1L5, RGS7, ENDOG, TLE4, TERF2, SMIM10L2A, ENTPD6, SUGP2, FBXO3, LZTS1, RPL14, HSP90B1, UPK3BL1, POLR2J, CALM3, ID2, NREP, SDC3, SRI, INSIG1, PLEKHM2, HAGHL, CIPC, FOXK1, OSBPL1A, PPIB, ADGRB2, ADAM11, PKNOX2, NOXA1, CHI3L1, GPR37L1, COX5A, CIRBP, MMP17, TIMM17A, ARF5, PLEKHM3, HDAC9, RAB6B, AMER2, CACNG3, TUBB2B, RPS14, MAPK6, RHOBTB3, TOM1, MIB2, NDUFV1, DTNB, BAG1, SCN3B, ASAP1, GSN, SPOCK1, ADK, FLOT2, PPP1CC, LRRC41, SOD2, ATXN2, PDPK1, CARHSP1, TPD52, KCNB1, FBXO41, RPS7, CLIP3, NLGN2, PMPCA, YWHAE, PDCD6, UNC13A, PRH1, SRPK2, MICU1, MPHOSPH8, EFR3B, TSPYL2, AKAP13, OLFM3, SIL1, SLC2A1, SUPT16H, OPALIN, POR, IFI6, ERBB4, ERC1, GAS7, ENOPH1, GDI2, ACADVL, FAXDC2, GABRA5, ADGRA1, CNPY2, GNB5, ABHD12, ZFPM2, C1orf115, HBB, FAM107A, MT1G, ZFAND3, CFDP1, PLEC, PI4KB, COXFA4, RPS5, MAP7D1, PCBP1, PTPN5, CHGA, GNB2, FADS3, SHOC2, TEF, SLC43A2, CTNNA2, PKD1, IFT43, SENP2, PIP4K2C, CRMP1, SPIN1, GRIN2B, PBRM1, FDFT1, RAB3A, CLK1, CIAO2B, API5, TNIK, MBD5, DIRAS1, IMPA1, AP3D1, MAPRE2, SLC25A44, RBM14-RBM4, HARS1, ZNRF3, GNAZ, SCAI, RPS18, CELF2, ADRM1, DAD1, COL5A3, FADS2, IGFBP5, PRKCI, RSRP1, BNIP3, RTF1, PURA, MLC1, RAB11A, CTSF, ATG7, LPCAT4, MRPS7, GALNT9, WLS, CAPZB, AHNAK, TSC22D4, MIDN, NAPG, PRDX1, POM121, PTPRG, MORF4L1, PAK5, LRRC8A, INPP5A, EEF1A2, LUC7L, FAM81A, DGLUCY, PLXNA2, PPFIA1, ARPP21, TUBB3, ALDH1L1, CREBL2, ZFAND5, ACAA1, TUBA1A, HBA2, PLCD3, KCTD1, PTPRD, MYRF, POLDIP2, PDE1A, HINT3, CRY2, NEBL, JAKMIP1, PMP2, CHL1, RPS10-NUDT3, PDE4DIP, CAMK4, RHOBTB2, CKAP5, NRDC, DDT, ZCCHC17, OST4, KCNA2, ACAP3, CELF5, POU2F1, PCDH17, GAK, RPL10, ATP2B3, NAA38, PBXIP1, NEFH, GJA1, SMIM13, TENM2, CLDN11, EIF4G1, RIMS2, NR2F1, POGZ, IFITM3, POLE4, SPCS3, ZKSCAN1, SYN3, AKAP11, OPA1, CHCHD2, COPE, CLCN6, CYB5R3, NISCH
